Gene lists read by software from the paper's tables and supplementary files (Rummagene). Names were converted to human gene symbols, whatever the organism studied; row order is not kept.

Genes (7): SLC12A1 SLC9A3 SOD1 SOD3 SLC12A3 GAPDH SOD2
Column: oncotarget-09-394.nxml--Gene
Caption: designed using Primer3 software (available at http://frodo.wi.mit.edu/primer3/) and the sequences are listed in Table **1**  Sequences of qRT-PCR primersGAPDHENaCαNCCNKCC2NHE3SOD1SOD2SOD3

Paper: PMC5787475
